Paper: PMC8100816
Source: Rummagene, which extracts columns of genes from supplementary tables. Genes are given as human symbols even where the study used another organism, and not in the table's order.

Column: jcav12p3378.nxml--Gene_marker
Caption: (Table **2**)  Correlations between CFP and genes markers of B cells, macrophages, and monocytes in GEPIANormalPCD19CD20CD38NOS2ROSARG1MRC1HLA-GCD80CD86CD14CD16
Genes (11): CD38 ROS1 ARG1 CD19 MRC1 OCA2 HLA-G CD80 NOS2 CD86 CD14
